Paper: PMC9994734
Gene lists read by software from the paper's tables and supplementary files (Rummagene). Names were converted to human gene symbols, whatever the organism studied; row order is not kept.

Column: pone.0282685.s003.xlsx-Sheet1-S3Table2_Primer_sequences_of_above_genes_and_miRNA
Caption: methods were used to calculate relative RNA expression levels. Primers sequences were presented in **S2 Table**  Primer sequences of above genes and miRNAs.(XLSX)  Click here for additional data file
Genes (9): HDAC3, HDAC2, SP1, IL10, HDAC1, IL6, FFAR2, NLRP3, IL17A
